Paper: PMC12065285 (part 1 of 3)
Source: Rummagene, which extracts columns of genes from supplementary tables. Genes are given as human symbols even where the study used another organism, and not in the table's order.

Column: 12864_2025_11658_MOESM4_ESM.xlsx-Genome_Annotated_genes-Table_S3_Genes_annotated_according_to_the_selected_regions
Genes (2170): AADACL3, ABCA7, ABCB8, ABCC10, ABCC5, ABCC8, ABCD4, ABCF3, ABCG2, ABHD1, ABHD11, ABHD16B, ABHD17C, ABHD6, ABL1, ABLIM3, ABTB3, ACAD10, ACADS, ACADVL, ACMSD, ACO1, ACOD1, ACOXL, ACP1, ACR, ACTN4, ACTR1A, ACTR8, ACVR2B, ADAMTS12, ADAMTS13, ADAMTS20, ADAMTS3, ADAMTSL1, ADAMTSL2, ADAMTSL5, ADAR, ADCK1, ADCY10, ADCY5, ADCY6, ADD1, ADGB, ADGRL4, ADIPOR1, ADORA2A, ADRA1B, AFDN, AFF4, AGAP1, AGAP2, AGAP3, AGBL3, AGBL4, AGBL5, AGMO, AGXT, AGXT2, AICDA, AIFM1, AK2, AK5, AK8, AKAP4, AKIP1, AKR1D1, AKT1S1, ALDH18A1, ALDH1A2, ALDH6A1, ALG3, ALG6, ALKAL2, ALKBH3, ALPK2, ALPK3, ALX4, AMER1, AMHR2, AMN, AMOT, AMOTL2, ANAPC16, ANAPC5, ANGPTL8, ANK2, ANKRD45, ANKRD50, ANKRD6, ANKRD60, ANP32A, ANPEP, AP2M1, AP2S1, AP4S1, APBB1IP, APCDD1L, API5, APOBEC3F, AQP10, AQP9, AR, ARAP1, ARF3, ARFGAP1, ARFGEF3, ARFIP1, ARFRP1, ARHGAP12, ARHGAP15, ARHGAP19, ARHGAP25, ARHGAP26, ARHGAP45, ARHGAP5, ARHGEF11, ARHGEF18, ARHGEF19, ARHGEF25, ARHGEF26, ARHGEF39, ARHGEF40, ARHGEF6, ARHGEF9, ARID2, ARIH1, ARL8A, ARL8B, ARMCX1, ARMCX4, ARNT, ARNT2, ARPC4, ARPIN, ARPP21, ARR3, ARRDC3, ARSB, ARSG, ARX, ASB12, ASB4, ASCC1, ASCL3, ASH1L, ASIC3, ATAD2, ATAD2B, ATCAY, ATF1, ATF2, ATF6, ATF7, ATF7IP, ATG13, ATG4B, ATG4C, ATG7, ATG9B, ATL1, ATP12A, ATP1A1, ATP2B3, ATP5F1D, ATP5ME, ATP6V1C1, ATP6V1E1, ATP6V1F, ATP7A, ATP8B2, ATP8B4, ATP9A, ATRAID, ATXN2L, ATXN7L1, AVIL, AWAT1, AZI2, AZIN2, B3GNT4, B3GNT8, B4GALNT1, B4GALT6, B9D2, BAALC, BAHD1, BATF3, BAZ1A, BBOF1, BBS4, BCAP29, BCAS3, BCKDHA, BCL11A, BCL2L11, BCL2L13, BCORL1, BEND7, BGN, BHLHE40, BICD2, BID, BIRC5, BIRC7, BMP1, BMP2, BMP3, BMP4, BMPR1B, BMPR2, BNC1, BNC2, BNIP1, BOK, BOLA2B, BPHL, BPIFA3, BPNT2, BRD1, BRF1, BRPF1, BRS3, BRWD3, BTBD2, BTBD6, BTBD9, C1GALT1C1, C1QBP, C1QTNF6, C2CD4D, C3, C4BPA, C5, CA10, CA4, CA9, CAB39, CABP1, CACFD1, CACNA1F, CACNA2D2, CACNB3, CAD, CADM1, CALHM5, CALR3, CALU, CAMK1, CAMK2A, CAMK2D, CAMK4, CAMKK2, CAP1, CAPN12, CAPN3, CAPSL, CAPZA1, CARD11, CARD6, CARF, CARHSP1, CARM1, CASTOR1, CBARP, CBLB, CBLL1, CBX5, CBX7, CCDC107, CCDC13, CCDC136, CCDC138, CCDC146, CCDC149, CCDC157, CCDC167, CCDC170, CCDC180, CCDC22, CCDC57, CCDC66, CCL24, CCL26, CCL28, CCL7, CCNB3, CCNT1, CCNT2, CCNY, CCR10, CCR4, CCSER1, CCSER2, CD200, CD244, CD28, CD300E, CD40LG, CD69, CD72, CD99L2, CDAN1, CDC42BPB, CDC42EP1, CDH1, CDH20, CDH23, CDH26, CDH3, CDHR3, CDK14, CDK4, CDK5, CDK5RAP1, CDKL3, CDKN1A, CDYL, CEACAM16, CEACAM19, CEACAM20, CEBPG, CECR2, CELF4, CEMIP, CENPF, CENPI, CENPP, CEP112, CEP128, CEP162, CEP192, CEP20, CEP295, CEP57L1, CEP70, CERS2, CERS4, CERT1, CFAP47, CFAP61, CFTR, CHAC1, CHAF1B, CHDH, CHEK2, CHERP, CHIA, CHMP1B, CHMP4B, CHORDC1, CHRM2, CHRM3, CHRNA4, CHRNB2, CHRNE, CHST14, CHST7, CHTF18, CHTF8, CIDEC, CIMAP1C, CIMAP3, CIMIP2B, CINP, CIRBP, CKB, CKM, CLCC1, CLCN2, CLDN15, CLDN3, CLDN7, CLEC12B, CLEC16A, CLEC1B, CLIC5, CLIC6, CLIP2, CLN5, CLSTN2, CMC1, CMKLR2, CMPK1, CMTM6, CMTR1, CNBD1, CNGA2, CNGB3, CNOT3, CNOT9, CNTNAP1, CNTNAP2, COG5, COL20A1, COL24A1, COL25A1, COL6A6, COLEC10, COLEC12, COPG2, COPS4, COQ6, COQ8B, CORO1A, CORO2A, COXFA4, CP, CPLANE2, CPLX1, CPN2, CPNE9, CRADD, CRAMP1, CRCP, CREB3L2, CREBRF, CRELD1, CREM, CRIP3, CRISP1, CRISPLD2, CROCC2, CRTC1, CRY2, CRYL1, CSMD1, CSNK1D, CSNK1G2, CSRP1, CSTA, CSTF2, CTBP1, CTDNEP1, CTDSPL, CTLA4, CTNNA2, CTU2, CUBN, CUEDC2, CUL2, CUL5, CXCR3, CYGB, CYP2E1, CYRIB, CYTH4, D2HGDH, DAB1, DACH2, DAPK3, DAPP1, DCAF15, DCAF5, DCBLD1, DCBLD2, DCHS2, DCLK1, DCPH1, DCTPP1, DCX, DDB1, DDHD1, DDIT4, DDN, DDX23, DDX51, DEF8, DEFB129, DENND1A, DEPDC1B, DGAT2L6, DGKD, DGKK, DHDDS, DHH, DHRS7, DIABLO, DIAPH2, DIDO1, DKC1, DLEC1, DLK2, DLL1, DLL4, DMAC2, DMBX1, DMD, DMGDH, DMRTB1, DMXL2, DNAAF10, DNAAF6, DNAH17, DNAH3, DNAH5, DNAH8, DNAJB14, DNAJC1, DNAJC19, DNAJC5, DNER, DNM2, DNMT3A, DOCK1, DOCK5, DOCK6, DOCK9, DOK7, DPH5, DRC11, DRC9, DRD1, DRD3, DSCAM, DSCAML1, DTWD1, DTX1, DTX3, DTX3L, DTX4, DTYMK, DUS4L, DUSP12, DUSP22, DVL2, DVL3, DYM, DYNLT2, DYNLT3, DYRK1A, EBP, EBPL, ECE2, ECHS1, ECM2, EDA2R, EDAR, EDF1, EDN3, EEF1A2, EEF1AKMT1, EEF1AKMT3, EEF1B2, EEF1D, EEF2, EFCAB7, EFNA2, EGFL6, EGLN2, EHF, EIF2B5, EIF4G1, EIF4G3, EIF5A, ELF3, ELF4, ELL2, ELMO1, ELMOD1, ELOC, ELOVL7, ELP5, EMC1, EMC3, EME2, EMILIN1, EMSY, ENDOV, ENPP1, ENPP2, ENTPD5, EP300, EP400, EPB41L5, EPC1, EPGN, EPHA2, EPHA4, EPS15L1, ERAS, ERC1, ERCC1, ERCC2, ERCC6L2, EREG, ERMARD, ESRRG, ETAA1, ETNPPL, ETS1, ETV3, ETV3L, ETV5, EVI2A, EVI2B, EVI5, EVX1, EXOC2, EXOC6B, EXOG, EXOSC5, EXT1, EYA1, EZH1, FAIM, FAIM2, FAM117A, FAM120B, FAM131A, FAM149A, FAM161B, FAM162A, FAM163B, FAM186A, FAM186B, FAM20A, FAM20C, FAM217B, FAM227B, FAM3A, FAM76A, FAM78A, FANCA, FANCM, FASTK, FAT2, FAT3, FAXDC2, FBLN7, FBXL15, FBXL16, FBXL3, FBXO39, FBXO42, FBXW7, FCRLB, FER, FGD2, FGD3, FGF10, FGF18, FGF2, FGF9, FGFR1, FHDC1, FHIT, FHL1, FHOD3, FKBP1B, FKBP3, FLNA, FLNC, FMNL3, FMO3, FOXN2, FOXO4, FOXP1, FOXP3, FOXP4, FOXR2, FPGT, FRAT1, FRAT2, FRMD4A, FRMD7, FRMPD4, FSHR, FSTL4, FSTL5, FTO, FTSJ1, FUOM, FXR1, FYTTD1, FZD10, G6PD, GAB2, GABARAP, GABPB1, GABRA1, GABRA3, GABRG3, GABRR1, GABRR2, GADD45A, GADD45B, GAK, GAL3ST2, GALNTL6, GANC, GARIN1A, GARIN1B, GARIN2, GARIN3, GATA1, GCNA, GDF9, GDPD2, GEMIN5, GEMIN8, GFI1, GGA1, GHR, GHSR, GID8, GIPC2, GJA3, GJB1, GJB2, GJB6, GLCE, GLDN, GLIS1, GLIS3, GLMN, GLOD5, GLRA2, GLT8D2, GMEB2, GNA12, GNAL, GNAQ, GNRH1, GOLT1B, GON4L, GP1BA, GPAM, GPC3, GPC4, GPC5, GPC6, GPR108, GPR119, GPR151, GPR156, GPR171, GPR21, GPR37L1, GPR52, GPR55, GPS2, GPX3, GPX4, GRAMD1C, GREB1, GRIA1, GRID2, GRIK2, GRIN2A, GRK2, GRK3, GRM2, GSAP, GSDMD, GSE1, GSK3B, GSX1, GTF2A1, GTF2A1L, GTF2E1, GTF2I, GTF2IRD1, GTF3A, GTF3C3, GUCD1, GYG1, GYS2, H2AZ1, HAND2, HARBI1, HAS3, HAUS2, HAUS7, HAX1, HCFC1, HCRTR1, HDAC2, HDAC6, HDC, HECTD1, HELLS, HEPACAM2, HEPH, HEY1, HEY2, HGD, HHATL, HHIP, HIF1A, HILPDA, HINT3, HIP1, HIPK2, HLCS, HLF, HLTF, HMBOX1, HMGCR, HMGCS1, HMGN2, HNRNPK, HOOK1, HORMAD2, HOXA1, HOXA10, HOXA11, HOXA13, HOXA2, HOXA3, HOXA4, HOXA5, HOXA9, HOXB2, HOXB3, HOXB5, HOXB6, HOXB7, HOXB8, HP1BP3, HPS3, HRH2, HS3ST3A1, HS3ST5, HSD17B12, HSD17B2, HSF5, HSPA4, HTATSF1, HYAL1, HYAL2, HYAL3, ICA1, ICAM1, IDO2, IFNK, IFT122, IFT20, IFT88, IGFBP7, IGSF23, IKBKE, IKBKG, IKZF1, IKZF2, IKZF4, IL10RA, IL11, IL12B, IL16, IL17C, IL17RB, IL17RC, IL17RE, IL1RAPL2, IL27, IL27RA, IL2RB, IL2RG, IL33, IL5, IMPA2, IMPG1, ING5, INO80, INSM1, INSR, IPO4, IPO9, IPPK, IRAK1, IRAK2, IRF1, IRF4, IRF9, ITGA4, ITGA7, ITGB3BP, ITGB5, ITK, ITM2C, ITPKB, ITPKC, ITPR1, ITSN2, IVNS1ABP, JADE2, JADE3, JAGN1, JAK1, JAK2, JAML, JAZF1, JDP2, JMJD8, JRK, KANK2, KAT2B, KAT7, KATNAL1, KCNA1, KCNAB1, KCNC2, KCNE1, KCNE2, KCNE4, KCNH2, KCNH5, KCNH8, KCNK16, KCNK17, KCNK2, KCNQ2, KCNU1, KCP, KCTD1, KCTD12, KCTD21, KCTD9, KDM2A, KDM2B, KDM4B, KDM4C, KEAP1, KHDRBS3, KHK, KIAA1210, KIAA1328, KIDINS220, KIF13B, KIF17, KIF27, KIF4A, KIF5A, KIF5C, KIF6, KIFAP3, KLC3, KLF12, KLF13, KLF15, KLF2, KLF8, KLHL12, KLHL17, KLHL26, KLHL29, KLHL40, KLHL42, KLK11, KLK12, KLKB1, KLRF1, KMT2D, KNCN, KNDC1, KNL1, KPNA1, KPNA3, KRR1, LAGE3, LAMA3, LAMC1, LAMC2, LAMTOR3, LAPTM4B, LARP1, LARP7, LARS2, LAS1L, LATS1, LCA5, LDLR, LEAP2, LEMD2, LEMD3, LENG1, LGALS12, LGALS2, LGI3, LGR5, LHX2, LHX5, LIF, LIME1, LIN28A, LIN52, LIN54, LIN9, LINGO3, LINGO4, LIPH, LKAAEAR1, LMBR1L, LMLN, LMNB2, LNPK, LONRF3, LOXL4, LPAR6, LRFN4, LRP1B, LRP8, LRRC38, LRRC43, LRRC57, LRRC58, LRRIQ3, LRRTM1, LSM7, LTBP1, LUZP2, LY96, LYPD2, LYRM2, LZIC, MACROD1, MAF, MAFA, MAGEL2, MAGI2, MAGI3, MAGIX, MAGOH, MAGT1, MALL, MALT1, MAMDC4, MAN1A1, MAN1A2, MANBA, MAP2K4, MAP2K6, MAP4K5, MAP6D1, MAP7, MAP7D3, MAPK8IP3, MAPKAPK5, MAPRE3, MARK3, MAST4, MB21D2, MBD3, MBNL3, MC1R, MCC, MCHR2, MCM10, MCM4, MCTS1, MDFI, MDN1, MDP1, MECP2, MED12, MED12L, MED13L, MED14, MED17, MED26, MED29, MEIS1, MEIS2, MEOX2, MERTK, MESD, METTL1, MEX3C, MEX3D, MFAP5, MFSD2B, MGA, MGAM2, MGRN1, MIA, MICAL3, MICALL1, MICU1, MICU3, MID1, MID2, MIDEAS, MIDN, MINAR1, MINK1, MITF, MIX23, MKNK1, MKRN3, MLC1, MLEC, MLLT10, MLN, MMGT1, MMP17, MMS19, MOB3B, MON1A, MORC3, MOV10, MPC1L, MPHOSPH6, MPLKIP, MPPE1, MPRIP, MPZL2, MPZL3, MRAS, MROH6, MRPL16, MRPL22, MRPL4, MRPL42, MRPL50, MRPS24, MRPS25, MRPS34, MRTO4, MS4A2, MSC, MSI2, MSLN, MSN, MSRA, MSRB3, MTCH1, MTFP1, MTIF3, MTM1, MTMR1, MTMR14, MTMR4, MTMR8, MUC20, MUC4, MVD, MX1, MYBPC2, MYCBP2, MYF5, MYF6, MYH10, MYH11, MYLK4, MYMK, MYO19, MYO3B, MYO6, MYO9A, MYT1, MYZAP, N4BP1, NAALADL2, NANOG, NANS, NARS2, NAV1, NBEA, NBEAL1, NCBP1, NCK2, NCOA3, NCOA7, NCOR2, NDC1, NDEL1, NDP, NDRG2, NDUFA12, NDUFA3, NDUFAF6, NDUFS1, NECTIN1, NECTIN3, NEDD4L, NEDD8, NEK6, NELFA, NENF, NEURL4, NEUROG2, NEXMIF, NF1, NFATC2, NFIC, NFKB1, NHS, NHSL2, NIM1K, NIPAL2, NIPBL, NKRF, NKTR, NKX2-5, NLGN3, NME9, NMNAT1, NMNAT2, NMRK2, NNT, NOA1, NOC2L, NOC3L, NOC4L, NOX1, NPAS3, NPBWR2, NPEPPS, NPFF, NPFFR2, NPM2, NPRL2, NPTX1, NPW, NQO2, NR2C1, NR2C2, NR2E3, NR3C1, NRCAM, NRIP3, NRXN1, NRXN3, NSD2, NSL1, NSMAF, NSMF, NT5C2, NT5DC1, NT5DC2, NTAQ1, NTHL1, NUAK2, NUBP2, NUDT16L1, NUDT6, NUMBL, NUP210L, NUP43, NUP62, NUP62CL, NUP88, NUPR1, NWD1, OAF, OAS1, OAS2, OAZ1, OAZ3, ODC1, OGG1, OGT, OLA1, OMG, OPHN1, OPN1LW, OPN1SW, OPRL1, OPTN, ORAI1, ORAI2, ORC4, OS9, OSBP, OSBPL11, OSBPL7, OSM, OSR1, OST4, OTOG, OXCT1, OXSR1, P2RX4, P2RX7, P2RY14, P2RY4, PACC1, PACRG, PAF1, PAGE4, PAH, PAIP1, PAK5, PALS1, PAPPA, PAPPA2, PARL, PARP1, PARP9, PASD1, PATL1, PAX5, PAX7, PC, PCCA, PCDH7, PCDH9, PCGF3, PCLO, PCMTD2, PCOLCE2, PCSK1N, PCSK5, PDCD2, PDE10A, PDE1A, PDE3B, PDE4B, PDE6B, PDE8A, PDGFB, PDGFD, PDGFRA, PDRG1, PDS5B, PDZD11, PDZD2, PDZD8, PEBP4, PEDS1, PEF1, PEPD, PER3, PERM1, PERP, PEX2, PEX5L, PF4, PFN1, PGK2, PGM1, PGR, PGS1, PHACTR3, PHC2, PHF10, PHF11, PHF14, PHF21A, PHF23, PHIP, PHKB, PHLDA1, PHLPP1, PHYHIP, PI16, PIAS4, PICK1, PID1, PIGG, PIK3C2A, PIK3C2G, PIK3CB, PIK3R1, PIP4K2A, PIP4K2C, PITPNC1, PKIB, PKP1, PLA2G4D, PLA2G4F, PLAAT5, PLAC8, PLBD1, PLBD2, PLCE1, PLCG1, PLCG2, PLEKHA7, PLEKHB1, PLEKHD1, PLEKHG2, PLEKHH3, PLEKHN1, PLK5, PLOD3, PLP2, PLPP1, PLPPR1, PLS1, PLSCR4, PLXNA3, PMM2, PNKP, PNLIP, PNPLA7, PNPO, POLA1, POLD1, POLDIP2, POLK, POLR1G, POLR2A, POLR2B, POLR2E, POLR2F, POLR2H, POLR2M, POMP, POP1, PORCN, POU2F3, PPARA, PPARG, PPCDC, PPDPF, PPHLN1, PPIB, PPIL1, PPM1J, PPM1K, PPM1L, PPP1CB, PPP1R12A, PPP1R13L, PPP1R1C, PPP1R21, PPP1R3D, PPP1R3F, PPP1R8, PPP2CA, PPP2R2B, PPP2R2C, PPP3CA, PPT1, PRDM2, PREB, PRELID2, PRELID3A, PREX1, PRICKLE1, PRICKLE3, PRKAA1, PRKAG1, PRKCE, PRKCH, PRKD1, PRKDC, PRKRIP1, PRM3, PROP1, PRPF18, PRPF19, PRPF31, PRPF39, PRPF40B, PRPF6, PRR13, PRR30, PRRT3, PRRX1, PRUNE2, PSAP, PSD, PSMA8, PSMB1, PSMB7, PSMC6, PSMD12, PTGER4, PTGR2, PTGS1, PTK6, PTPN12, PTPN2, PTPN23, PTPN3, PTPN4, PTPRD, PTPRG, PTPRK, PTPRS, PUS1, PXN, QRFP, QTMAN, RAB11FIP2, RAB22A, RAB28, RAB33A, RAB37, RAB38, RAB44, RAB4B, RAB6A, RABEP1, RABGAP1, RABGAP1L, RABL2B, RABL3, RABL6, RAC2, RAD50, RAD51, RAD51B, RAD54L2, RAF1, RALGAPA2, RANBP1, RANBP2, RANBP9, RASGEF1A, RASGEF1B, RASGRP3, RB1, RBM26, RBM3, RBM41, RBM5, RBM6, RBMX, RBP7, RBPMS, RCBTB1, RCC2, RCE1, REC8, RECQL, REEP6, RELCH, RELN, RESF1, RFX1, RFX2, RGN, RGR, RGS19, RHBDF2, RHBDL1, RHEBL1, RHO, RHOC, RHOD, RHPN1, RIGI, RIMKLB, RIPK1, RIPPLY3, RLIM, RLN3, RMDN1, RMI1, RMI2, RMND1, RNASE13, RND1, RNF138, RNF166, RNF167, RNF17, RNF19B, RNF213, RNF215, RNF34, RNF38, RNF43, RNF8, RNLS, RNPEP, ROBO2, ROR2, RORB, RORC, RP1, RPA3, RPAIN, RPAP2, RPGRIP1L, RPH3A, RPL26, RPL3, RPL35A, RPL37, RPL39, RPRD1A, RPS16, RPS26, RPS6KA1, RPS6KB1, RPSA, RPTN, RPUSD3, RRM1, RRM2B, RSRC1, RTEL1, RUBCN, RUSC2, RWDD1, RYBP, RYK, SAMD10, SAMD11, SAMD4B, SAR1B, SARM1, SASH1, SASH3, SATB1, SBF2, SBNO2, SCAMP4, SCAMP5, SCAP, SCARB1, SCFD2, SCN2B, SCN7A, SCUBE2, SDR16C5, SDR42E1, SDS, SDSL, SEBOX, SEC14L2, SEL1L, SELPLG, SENP3, SEPHS2, SEPTIN4, SEPTIN6, SERBP1, SERPINB10, SERPINB13, SERPINB7, SERPINC1, SESN1, SETD4, SETDB1, SETDB2, SF3A1, SF3B6, SFRP1, SFRP2, SFSWAP, SFT2D1, SFTPC, SGCD, SGCZ, SGF29, SGK1, SGO1, SH2B1, SH2D3A, SH2D5, SH3BP2, SH3PXD2A, SH3TC2, SH3YL1, SHANK3, SHISA4, SHISAL1, SHROOM2, SIK1, SIK3, SIPA1L1, SIT1, SKAP2, SLBP, SLC10A3, SLC12A1, SLC13A5, SLC15A3, SLC16A2, SLC16A3, SLC16A8, SLC17A9, SLC1A1, SLC1A2, SLC1A5, SLC22A1, SLC22A14, SLC22A2, SLC24A2, SLC24A3, SLC25A11, SLC25A13, SLC25A14, SLC25A21, SLC25A33, SLC25A38, SLC25A43, SLC25A5, SLC26A11, SLC26A3, SLC26A4, SLC27A2, SLC27A5, SLC28A1, SLC28A3, SLC2A1, SLC2A3, SLC2A4, SLC2A6, SLC30A1, SLC30A7, SLC35E1, SLC35G6, SLC36A1, SLC36A2, SLC36A3, SLC38A5, SLC39A9, SLC46A1, SLC49A3, SLC4A2, SLC4A7, SLC5A6, SLC66A3, SLC68A1, SLC7A3, SLC8B1, SLC9A6, SLC9A7, SLC9B1, SLC9B2, SLC9C2, SLURP1, SLX1A, SLX9, SMARCA4, SMIM10L1, SMIM11, SMIM7, SMUG1, SMURF2, SNAI3, SNAP23, SNAPC1, SNED1, SNRPA, SNRPD3, SNTA1, SNTB1, SNTB2, SNTG1, SNX1, SNX12, SNX22, SNX29, SNX30, SNX8, SOBP, SOCS1, SOCS2, SOD3, SORCS1, SOS2, SOWAHD, SOX10, SOX12, SOX18, SOX5, SOX6, SP1, SP2, SP3, SPACA1, SPAG16, SPATA3, SPATA6L, SPC24, SPDYA, SPECC1L, SPIB, SPIN1, SPIN4, SPINK13, SPINK14, SPINK7, SPINK9, SPIRE1, SPIRE2, SPNS3, SPON1, SPON2, SPPL2B, SPSB1, SPSB3, SPX, SREBF1, SRGAP2, SRMS, SRSF3, SS18, SSH3, SSTR3, ST6GAL1, ST7L, ST8SIA6, STARD10, STARD9, STAT4, STC2, STIL, STIM1, STIP1, STK11, STK25, STK26, STK3, STMN3, STON2, STOX2, STRBP, STUB1, STX12, STX3, STXBP4, STXBP6, STYX, SUCNR1, SUFU, SUGCT, SULT1E1, SUPT5H, SUV39H1, SV2B, SVIL, SWAP70, SWT1, SYCE1, SYCP2, SYNDIG1L, SYNE3, SYNGR1, SYNJ2BP, SYP, SYT12, SYT2, SYTL5, TAB1, TAC4, TADA3, TAF1D, TAF2, TAF3, TAF5L, TAFA1, TAFA3, TANGO6, TARBP2, TAX1BP1, TBC1D10A, TBC1D12, TBC1D17, TBC1D21, TBC1D25, TBK1, TBP, TBPL1, TBX15, TBX2, TBX4, TBXT, TCEA2, TCERG1, TCF12, TCF20, TCF21, TCF25, TCF3, TCF4, TCF7, TCHHL1, TCN1, TCTN3, TDG, TDRD1, TDRKH, TEAD1, TECPR2, TECRL, TECTB, TENM1, TENT4B, TESK1, TET1, TEX11, TEX14, TEX264, TEX28, TFPT, TFRC, TGM3, THAP4, THEM4, THEM5, THEM6, THEMIS, THOC2, THPO, THSD4, TIGIT, TIMM17A, TIMM50, TKFC, TKTL1, TLNRD1, TLR3, TM9SF1, TMCC1, TMCC2, TMED1, TMED3, TMEM109, TMEM115, TMEM116, TMEM119, TMEM129, TMEM132A, TMEM132B, TMEM135, TMEM144, TMEM154, TMEM164, TMEM186, TMEM187, TMEM196, TMEM201, TMEM214, TMEM270, TMEM62, TMEM70, TMEM87A, TMEM91, TMEM9B, TMOD1, TMPRSS12, TMPRSS2, TMPRSS4, TMPRSS9, TMT1B, TMTC2, TMUB1, TNFAIP1, TNFAIP3, TNFRSF11A, TNFRSF1B, TNFRSF6B, TNFRSF8, TNFSF10, TNFSF12, TNFSF13, TNFSF15, TNFSF4, TNIP1, TNK2, TNNI1, TNNT2, TNP2, TNPO3, TNS3, TOM1L2, TPD52L2, TPD52L3, TPK1, TPM3, TPM4, TPPP2, TPRG1, TRAF2, TRAPPC3L, TREX2, TRIB1, TRIM14, TRIM21, TRIM28, TRIM6, TRIM62, TRIM71, TRIM8, TRIP10, TRMT11, TRMT2A, TRMT61A, TRMT61B, TRPA1, TRPC1, TRPC5, TRPS1, TSC1, TSC2, TSFM, TSGA13, TSHR, TSPAN16, TSPAN31, TSPAN9, TSSK4, TSTD2, TTBK2, TTC28, TTC33, TTLL8, TTLL9, TTR, TUBD1, TUFM, TUSC2, TUSC3, TWIST2, TXN, TXNDC8, TYK2, TYR, TYW5, UBALD1, UBAP2L, UBE2A, UBE2B, UBE2D1, UBE2D3, UBE2D4, UBE2H, UBE2N, UBE3D, UBL3, UBL4A, UBQLN2, UBR1, UBR4, UBR5, UBTD1, UBXN2A, UCKL1, UGCG, UGGT1, UGT1A3, UGT1A4, UGT1A6, UGT1A9, UGT2B7, UHMK1, UHRF2, ULK1, UMAD1, UNC119B, UNC5C, UNC93A, UPB1, UPF3B, UPP1, USH1C, USP10, USP35, USP37, USP40, USP7, UTP4, UTS2, VAPB, VAX1, VEGFA, VGLL1, VHL, VMA12, VPS13A, VPS33A, VPS39, VPS41, VRTN, VSIG4, VSTM5, VSX2, VTN, VWA2, VWA5B2, VWCE, VWF, WAS, WDFY3, WDR13, WDR25, WDR43, WDR47, WDR73, WDR90, WIPI1, WNK3, WNT1, WNT10B, WRNIP1, WWP1, XAF1, XCR1, XKR7, XPA, XPNPEP2, XPO4, XPO7, XPOT, XRN2, XTBD1, XYLB, YBX2, YEATS2, YIPF1, YIPF2, YIPF6, YPEL2, YTHDF1, ZBTB35, ZBTB37, ZBTB4, ZBTB45, ZBTB46, ZBTB47, ZBTB7A, ZC3H12B, ZC3H13, ZC3H18, ZC3H3, ZC3H6, ZC3H8, ZC4H2, ZCCHC10, ZCCHC3, ZCCHC7, ZCWPW2, ZDHHC8, ZDHHC9, ZEB2, ZFC3H1, ZFP36, ZFP90, ZFPM1, ZFYVE9, ZGPAT, ZGRF1, ZHX1, ZHX3, ZIC3, ZMYM2, ZMYM3, ZMYM4, ZMYND10, ZNF106, ZNF132, ZNF18, ZNF180, ZNF207, ZNF217, ZNF276, ZNF280C, ZNF300, ZNF317, ZNF318, ZNF410, ZNF446, ZNF449, ZNF467, ZNF512B, ZNF521, ZNF592, ZNF598, ZNF644, ZNF75D, ZNF771, ZNF777, ZNF804A, ZNF827, ZNF831, ZNHIT1, ZNHIT3, ZRANB3, ZSCAN2, ZSWIM6, ZZZ3
